Paper: PMC6509209
Gene lists read by software from the paper's tables and supplementary files (Rummagene). Names were converted to human gene symbols, whatever the organism studied; row order is not kept.

Column: 41598_2019_43133_MOESM1_ESM.docx-1-Unnamed_5
Caption: reconstructed for at least three generations were available. Pedigree information is provided in Figs **S1**  Supplementary data Final
Genes (36): ABCA12 ABHD5 ALDH3A2 ALOX12B ALOXE3 AP1S1 CERS3 CLDN1 CYP4F22 ERCC2 ERCC3 FLG GBA1 GJB2 GJB3 GJB4 GJB6 GTF2H5 KRT1 KRT10 KRT2 LIPN LRRN1 MPLKIP NIPAL4 PEX7 PHYH PNPLA1 POMP SLC27A4 SNAP29 SPINK5 ST14 SUMF1 TGM1 VPS33B
